Paper: PMC12325291
Source: Rummagene, which extracts columns of genes from supplementary tables. Genes are given as human symbols even where the study used another organism, and not in the table's order.

Column: fnagi-17-1591796.nxml-TABLE_2-Gene
Genes (13): XRCC6 PICALM TREM2 PSEN1 CD33 ADAM10 ABCA7 PSEN2 APOE APP SORL1 ADAM17 CLU

Column: Table_2.docx-0-Gene_s
Genes (8): APP PSEN1 APOE FIG4 MAPT NOTCH3 GRN PSEN2
